Paper: PMC3164866
Gene lists read by software from the paper's tables and supplementary files (Rummagene). Names were converted to human gene symbols, whatever the organism studied; row order is not kept.

Column: v1.xml-Table_1-Gene
Genes (25): TWNK, ATXN1, BRCA1, ATN1, NCOA3, BHLHE22, RAI1, MT-CYB, HTT, E2F4, TBP, MT-ND5, AR, MT-ATP6, ATXN3, MT-CO3, NOTCH4, MT-ND1, MT-CO1, MT-CO2, POLG, GAGE12I, PPP2R2B, ATXN7, DMPK
